Gene lists read by software from the paper's tables and supplementary files (Rummagene). Names were converted to human gene symbols, whatever the organism studied; row order is not kept.

Genes (69): ABHD10, AIMP1, ALB, ALDOA, ANXA3, ARF5, ARHGEF1, ARMC1, BAIAP2, C11orf68, CCNB1, CETN3, CHMP2B, CHORDC1, CRELD2, CTSZ, CYP51A1, EBP, EHD2, EIF2S1, EPS8L2, GAR1, GGH, GNB4, GTF2F1, H1-10, H2AC20, HEXB, HIBADH, HM13, HMGB2, HMGCS1, HSPA5, HSPBP1, KHSRP, KRAS, LCP1, MANF, MAP1LC3A, MIF, MSMO1, MTHFD2, MTX2, NAA25, NASP, NOC4L, PDCD6, PDHA1, PEF1, PPT1, PSMB6, PSMD2, RCN3, RPL24, RPL7, SCPEP1, SDHB, SERPINE1, SLC7A5, SORD, STXBP2, TCEA1, TFRC, TMEM97, TOR1AIP1, TTC38, TUFM, UQCRQ, UROD
Column: v1.xml-Table_1-Common_Name

Paper: PMC13516982
